Paper: PMC12060168
Source: Rummagene, which extracts columns of genes from supplementary tables. Genes are given as human symbols even where the study used another organism, and not in the table's order.

Column: fonc-15-1477649.nxml-Table_4-Gene
Genes (21): ADAM8 WDR12 SIRT1 PLCD1 CCL5 CHRNA6 TXNIP INSM1 IDH2 DDX10 MMP7 EZH2 PRKCZ COL1A2 CDK8 NAMPT EEF1A1 BYSL NTN1 KDELR1 IDH1
